Source: Rummagene, which extracts columns of genes from supplementary tables. Genes are given as human symbols even where the study used another organism, and not in the table's order.

Genes (311): AAK1, ACTA2, ACTG1, ADH7, ADNP, AFDN, AFF1, AGAP1, AGAP2, AGFG1, AGTPBP1, AHCTF1, AHNAK2, AHR, ALPK3, ANKRD17, ANKRD26, ANXA1, ANXA2, AP2A2, AP3S1, AP3S2, ARHGAP10, ARHGAP22, ARHGAP35, ARHGEF7, ARRB2, ART4, ASCC3, ATAD3B, ATAD3C, ATP5PO, BAZ1A, BCAR1, BIRC6, BOP1, C2CD5, CAPZB, CBLB, CCT8, CD2AP, CDC14B, CDC42BPA, CDK11B, CDK5, CDK7, CEP350, CEPT1, CHD7, CLIP2, CNOT12, CORO1C, COXFA4, CRYBG1, CSNK2A1, CSNK2A2, CT45A10, CTTN, CYFIP2, CYLD, DAXX, DDAH1, DDX47, DDX52, DLG5, DNTTIP1, DOCK7, DSC2, DSG4, DSP, DXO, DYNC2I1, DYNC2I2, DYNLL1, EDC3, EEF1D, EEFSEC, EIF2S2, EIF4A1, EIF4B, EIF4G1, EIF4G2, EMD, EPB41L1, EPB41L2, EPB41L3, EPS15, ERBIN, EXOC3, EZR, FABP5, FARP2, FASN, FLNA, FMNL2, FMNL3, FTSJ3, GFPT2, GJA1, GNL2, GRK3, GSDME, GSN, GSPT1, GTF2H1, H1-10, H2BC18, H2BC3, H3-3A, H4C1, HIRA, HNRNPK, HSPA1A, HSPA5, HSPA8, HSPB1, HSPD1, IFI16, IGFLR1, ILKAP, ING4, IPO7, ITSN2, JPH1, JUP, KALRN, KANK2, KDM5A, KIAA1217, KIF23, KRIT1, KRT18, KRT74, KRT76, KRT8, LANCL2, LARS1, LASP1, LGALS7, LIMA1, LMNA, LRRC15, LTV1, LYPLA2, MAP1B, MAP4, MAP4K4, MCC, MCTP2, MDC1, MED1, MIDEAS, MINK1, MRE11, MTMR2, MTSS1, MTSS2, MYBBP1A, MYH14, MYH9, MYO10, MYO1D, MYO6, NAMPT, NAT10, NBR1, NEIL2, NEK9, NF2, NHP2, NHS, NIFK, NOL6, NOP56, NOP58, NUDC, NUMBL, NUP214, OSBPL6, OSBPL7, OSBPL8, PAK2, PCBP1, PCBP2, PDS5B, PES1, PGAM5, PGAP1, PHF2, PHLDB1, PIP4K2A, PIP4K2C, PIP5K1C, PKP1, PLEKHF1, PNO1, POF1B, POLR1A, POLR1E, POTEI, PRDX1, PREX1, PRKAA1, PRKAG2, PRPF40A, PRPF40B, PSMD2, PTPN13, PUF60, RAB11FIP2, RAB11FIP5, RAB27B, RABL6, RAC2, RACK1, RALGAPA1, RALGAPB, RAPGEF6, RAPH1, RASAL2, RB1CC1, RBM25, RIF1, RIOK1, RPAP3, RPL28, RPS11, RPS21, RPS27L, RRAD, RRP12, RRP1B, SBF2, SCRIB, SEBOX, SEPTIN9, SF1, SF3B3, SFN, SFPQ, SFXN3, SH3BP4, SLC25A12, SLC25A13, SLC39A7, SLU7, SLX4, SNRNP200, SNX18, SNX33, SPATA2, SPG7, SPTBN2, SREK1, SRGAP1, SRP72, SRPK2, STON2, SURF6, SVIL, SYNJ1, SYNJ2, SYNRG, SYT11, SYTL4, TAF2, TAF5L, TAGLN, TAGLN2, TANC1, TANC2, TAOK2, TBC1D10A, TBC1D10B, TCAF2, TEX10, TFCP2, TGM2, TJP1, TJP2, TLN1, TLN2, TRIM25, TRMT10C, TSC1, TTF2, TUBA1A, TUBB, TUBB2A, TUBB6, TUFM, TXLNG, UBR2, UNC45A, UPF3A, USP16, UTP20, VIM, VSIG8, WDR3, WDR36, WDR48, WDR77, WWP2, YME1L1, YWHAE, YWHAZ, ZNF185, ZNF236, ZNF8, ZYX
Column: joces-139-265278-TableS1.xlsx-Enriched-Gene_name

Genes (116): AAK1, ACTG1, ADNP, AGFG1, AHNAK2, ANKRD17, ANXA1, ANXA2, ASCC3, BCAR1, BIRC6, CCT8, CD2AP, CDC42BPA, CEP350, CTTN, DDAH1, DLG5, DSC2, DSG4, DSP, DXO, EDC3, EEF1D, EIF2S2, EIF4B, EIF4G1, EIF4G2, EPB41L2, EPB41L3, ERBIN, EZR, FABP5, FASN, FLNA, GSN, GSPT1, H1-10, H2BC18, H3-3A, H4C1, HIRA, HSPA1A, HSPA5, HSPA8, HSPB1, IFI16, IGFLR1, IPO7, JUP, KIF23, LARS1, LASP1, LGALS7, LMNA, LRRC15, LYPLA2, MAP1B, MAP4, MAP4K4, MDC1, MIDEAS, MRE11, MYH14, MYH9, MYO10, NF2, NUDC, NUP214, PAK2, PCBP1, PCBP2, PKP1, POF1B, POLR1A, PRDX1, PSMD2, PUF60, RAPH1, RIF1, RPAP3, RPL28, RPS11, RPS27L, RRP12, SCRIB, SEBOX, SEPTIN9, SF3B3, SFN, SH3BP4, SLX4, SNRNP200, SPTBN2, SRP72, SRPK2, SYNRG, SYTL4, TAF2, TAGLN, TAGLN2, TAOK2, TJP1, TLN1, TRIM25, TTF2, TUBB, TUBB2A, USP16, VIM, VSIG8, YWHAE, YWHAZ, ZNF185, ZNF236, ZYX
Column: joces-139-265278-TableS1.xlsx-Enriched_proteins_list-Enriched_in_U2OS

Genes (226): AAK1, ACTA2, ADH7, AFDN, AFF1, AGAP1, AGAP2, AGFG1, AGTPBP1, AHCTF1, AHNAK2, AHR, ALPK3, ANKRD26, ANXA1, AP2A2, AP3S1, AP3S2, ARHGAP10, ARHGAP22, ARHGAP35, ARHGEF7, ARRB2, ART4, ATAD3B, ATAD3C, ATP5PO, BAZ1A, BIRC6, BOP1, C2CD5, CAPZB, CBLB, CCT8, CDC14B, CDK11B, CDK5, CDK7, CEPT1, CHD7, CLIP2, CNOT12, CORO1C, COXFA4, CRYBG1, CSNK2A1, CSNK2A2, CT45A10, CTTN, CYFIP2, CYLD, DAXX, DDX47, DDX52, DNTTIP1, DOCK7, DYNC2I1, DYNC2I2, DYNLL1, EDC3, EEFSEC, EIF4A1, EIF4B, EIF4G2, EMD, EPB41L1, EPB41L2, EPS15, ERBIN, EXOC3, FARP2, FASN, FLNA, FMNL2, FMNL3, FTSJ3, GFPT2, GJA1, GNL2, GRK3, GSDME, GTF2H1, H2BC3, HNRNPK, HSPA1A, HSPD1, ILKAP, ING4, IPO7, ITSN2, JPH1, KALRN, KANK2, KDM5A, KIAA1217, KRIT1, KRT18, KRT74, KRT76, KRT8, LANCL2, LASP1, LIMA1, LTV1, LYPLA2, MCC, MCTP2, MED1, MINK1, MTMR2, MTSS1, MTSS2, MYBBP1A, MYO10, MYO1D, MYO6, NAMPT, NAT10, NBR1, NEIL2, NEK9, NF2, NHP2, NHS, NIFK, NOL6, NOP56, NOP58, NUMBL, OSBPL6, OSBPL7, OSBPL8, PCBP1, PCBP2, PDS5B, PES1, PGAM5, PGAP1, PHF2, PHLDB1, PIP4K2A, PIP4K2C, PIP5K1C, PLEKHF1, PNO1, POLR1A, POLR1E, POTEI, PREX1, PRKAA1, PRKAG2, PRPF40A, PRPF40B, PTPN13, RAB11FIP2, RAB11FIP5, RAB27B, RABL6, RAC2, RACK1, RALGAPA1, RALGAPB, RAPGEF6, RAPH1, RASAL2, RB1CC1, RBM25, RIOK1, RPS21, RRAD, RRP1B, SBF2, SCRIB, SF1, SFPQ, SFXN3, SLC25A12, SLC25A13, SLC39A7, SLU7, SNX18, SNX33, SPATA2, SPG7, SREK1, SRGAP1, STON2, SURF6, SVIL, SYNJ1, SYNJ2, SYNRG, SYT11, SYTL4, TAF5L, TAGLN2, TANC1, TANC2, TBC1D10A, TBC1D10B, TCAF2, TEX10, TFCP2, TGM2, TJP1, TJP2, TLN1, TLN2, TRMT10C, TSC1, TUBA1A, TUBB6, TUFM, TXLNG, UBR2, UNC45A, UPF3A, UTP20, WDR3, WDR36, WDR48, WDR77, WWP2, YME1L1, ZNF8, ZYX
Column: joces-139-265278-TableS1.xlsx-Enriched_proteins_list-Enriched_in_U87MG

Paper: PMC13676896
